Paper: PMC11645289 (part 2 of 2)
Source: Rummagene, which extracts columns of genes from supplementary tables. Genes are given as human symbols even where the study used another organism, and not in the table's order.

Column: 43587_2024_756_MOESM4_ESM.xlsx-Oncogene-Gene_human
Genes (2343): MEAF6, CD93, ZNF443, SCP2, UBE2E3, FBXL6, NFAT5, PAWR, IER5, CDC42SE1, ZNF467, KLHL18, HOPX, TNFRSF21, ZNF350, RPL18A, AFAP1L2, MRPS17, MRPS25, DNAJC5B, UBN2, PCGF3, SLFN5, NDST3, KANK2, RPS4X, PBLD, SRPRA, RARB, CSRNP1, SPRING1, ZNF486, GDF10, RAPGEF2, ZMYND19, NAF1, ATXN2, FSIP2, MAPK6, FAN1, BRAF, NDUFS8, CUZD1, DRICH1, TRIM17, SP140, ANKRD27, KIT, FJX1, LRP1B, CCDC170, PRR22, TMEM232, ZNF559, TMEM47, RP1, LRRC8A, JARID2, CDH18, STK32C, RGP1, RPS20, CCL4, METTL6, CSF1R, SLC27A6, TSGA10, ZNF800, SPG11, RAB38, LONRF3, VPS50, PRUNE2, MARK2, GGT1, ABCG4, CD37, RLF, RPS6KC1, NABP1, JMJD4, SHROOM1, LRRTM2, FRZB, VAX2, LUZP2, TMEM240, COX19, CADPS, APOL4, GRIK4, CYREN, ZSWIM7, FIS1, FAM222A, PRORP, CATSPERB, ENTREP1, YME1L1, GALNT7, SPART, HEMK1, DAGLA, FST, USF3, C16orf89, FRAS1, DLL4, TENM1, PNPLA8, RPS6KL1, PARP11, ZNF326, AVL9, GMPR2, DCHS1, HOXB6, ZMYND11, PIK3CB, OTULIN, TOMM20, FGF1, ACTG2, PIGM, P2RX7, BHLHE40, BACE1, ZNF10, ARL6IP6, PLCD4, TRIL, DRD1, MED31, TENT2, KANK3, LSM12, NPHP4, ATP10A, KLF13, STK4, PEX1, CYP19A1, ISG20L2, ZNF747, ARL2, ARHGAP25, ZNF780B, APIP, HOXA7, EXOG, COL21A1, ZNF560, CSKMT, PATL2, SHH, PALM2AKAP2, PER1, TRIM26, ZC3H12C, KLHL31, FOXQ1, ZNF106, MMP9, CNNM2, CHGB, MAPKAPK5, NUTM2A, NFE2, ZFP69B, SPTY2D1, ABHD13, CCDC28A, NARF, PRRC1, MPDZ, ATG4D, FMO5, MAPK10, ENTPD1, KCNIP2, CACNA1B, H2AC11, SRM, HOXA5, MBIP, CRELD2, FLYWCH2, C12orf56, RAD50, ABCC3, METTL23, RPS6KA3, CCDC88C, ADGRL4, PDE10A, SYTL5, GRIA4, MTRF1L, ATP5F1E, BCO1, MCMDC2, FUT4, XRN1, FBN1, EGFL6, XPO6, RNLS, TSSK4, PMEL, ERCC5, PCDHGA11, NEK9, CHST2, GEMIN8, ADAM23, TMEM63A, TCEAL3, CTPS2, CEMIP, AADAC, NKAIN1, TBX6, CELF1, CXCL5, RAB43, SLC45A3, ING2, TNFRSF1B, ALG9, TAMALIN, RAB3D, TMEM168, IFT74, TRAPPC10, CREM, ABCG2, ANO1, SELENOI, HOXB2, HNRNPA1L2, APOE, ACOX3, COX4I1, IGHMBP2, DPF3, SPATA33, PURA, CHI3L2, PSMD8, EPS15L1, IL24, FOXD4, MCAT, CSNK2B, FAM168B, GOLGA3, ELK4, BTBD8, ZNF578, ADAMTS8, ST8SIA4, RPAIN, ARHGAP39, NSG1, HTR1D, GABRQ, TMEM33, ADAMTS19, PDLIM3, HRCT1, AIP, VTN, NRROS, DDX55, CMTR1, KATNB1, NKRF, GPANK1, DRC10, CUL9, SAT2, TCF21, KIAA1586, OBI1, FAM117A, ZKSCAN7, MAPK12, KALRN, MEST, LYSET, KCTD13, GK5, TCEA3, CIRSR, SUGP1, SOX4, HERC5, LRRC73, MAP3K9, RAB39B, MED12L, MFSD2A, CCDC9, BAG5, ZC3H10, PITPNM2, PTPN14, TRMT61B, GTF3C1, ACBD3, CGN, TSPAN19, PPM1H, PARVB, SLMAP, EFCC1, TCIRG1, SCAI, TMEM169, EXTL2, SRGAP3, SLC39A10, DISP2, LUC7L3, FOS, SRXN1, PAIP1, FKBP1B, DENND4C, ARPC5, NARS1, ANKRD13D, AP2B1, NPPC, PNMA8B, ARPIN, AOPEP, C1QTNF9B, C19orf47, SEC14L4, GPR135, LAMB4, VAC14, GOLGA8M, SMYD3, RPE, ADAMTS1, PWWP2A, SAA2, PANK4, GTF2E2, ATP2B4, OMG, ANXA5, MAP1A, ZBTB20, NNAT, MPHOSPH6, IRF2BP1, TP53I3, UBQLN4, KATNBL1, SMLR1, VSNL1, UNC45A, CCDC30, SCN5A, ADAT2, GPATCH2L, TRIM41, CACUL1, REPS1, HYCC1, MAP7D1, AHI1, USP32, FGD6, WBP1, LTN1, GAPVD1, SP4, RO60, RSAD2, GCA, ZNF681, BTG3, IFT38, MMP19, CSNK2A1, DBN1, HSPG2, SENP8, CDC73, TBXA2R, ABL2, TSLIG2, SCNM1, ZDHHC13, SIGMAR1, TUB, ATXN7L1, CCDC112, CEP250, IL16, XIAP, CCNT2, ANKRD33, KDELR1, RPRD1A, ESRRA, CCL3, MCUR1, DMXL1, TMEM233, KCNE1, TAB2, SDSL, TMEM60, ZBTB8A, RAI1, AKAP19, ITSN2, USP44, GPR20, ZNF384, SPX, LCE1F, ZC3H12B, RANBP3L, GTF2H5, TSLIG1, MTRFR, STK36, EXOC6B, LCE3D, PIM3, TMEM214, COL6A3, EEPD1, ZBTB17, SH3RF3, MSANTD4, NR2E3, NBPF20, ADH1B, ZNF658, SGCG, RAB26, GABRA2, ALG6, AMDHD2, CYP27B1, ENDOG, ADSS2, BOLL, RNF5, TLR5, VAMP5, MACF1, HIC2, NBPF14, LMO3, SLC5A3, HUWE1, ALG14, ZKSCAN1, ZCCHC4, VASH2, RUNX3, KLHL11, CPLANE1, ALAD, SNX2, IGDCC3, ZNF557, MC4R, ZNF397, ZNF138, RNF214, RNF126, SLC52A2, CARNS1, ZNF19, PHC3, ITGB3, STK39, CLDN14, LLGL1, NPTX2, EEF1B2, NBPF10, HACD1, ADGRF4, RPS14, TANK, BCL6B, AFF2, ZSCAN26, C11orf71, TNFAIP6, KLHL3, GORASP1, FAM13A, CUX1, TSG101, UBE2V1, PTRHD1, CAMTA1, HHEX, RFESD, C8orf58, FOXL2, ACBD6, HMBOX1, TMEM37, SEMA6D, SLC16A9, HCFC2, TRIO, USP46, NR4A1, ELANE, SIK1, LARP1B, SYT12, C1orf226, ARGLU1, CTTNBP2NL, RPUSD1, RBAK, GABARAPL1, PCDHGA9, PUM2, ZNF571, KCTD8, ACYP1, IRAK3, RNF169, NDUFAB1, AFF3, UMODL1, C2, RLIG1, MAPT, GLDN, ZNHIT6, DYRK3, RAB5IF, SNIP1, SEMA4A, GPAT3, RGS17, RAPGEF3, RAD21L1, ZNF132, HSD17B8, REL, RAD1, MMGT1, TMEM229B, ACAP3, TRIM9, HESX1, FBXO48, APOL5, RHPN2, ZNF202, STK25, MPHOSPH8, RHOT1, NRIP1, CPA6, WASHC4, MROH6, ZNF770, LMO2, RREB1, KRABD5, DCSTAMP, HTR7, PLPPR3, ATXN3, AP3M1, SLC35F6, RAB40C, TRIR, AASDHPPT, CABP7, ATL2, SLC16A12, OTUD4, WDR81, ANGPT2, MYH7B, LTBP2, ZNF860, SP140L, ZMYM3, TPK1, NRBP1, PMEPA1, SMARCA1, SAMD13, BEGAIN, IL27RA, ZNF652, ZNF662, ISOC1, ZNF718, COL28A1, CXCR4, ZNF766, CDH20, SLC9A3, PIK3CD, SHOC1, ARMCX1, CCR1, RICTOR, ADORA2B, SHROOM2, NSMCE3, PLEKHF2, USO1, NXNL2, BBOX1, IGFBP1, DOP1A, CHRNA1, TBC1D9, RPL22, NHLH1, STMP1, ADD3, CCDC174, EMID1, ARMC10, ALS2, H2AC25, SRR, ESPNL, RGS6, ZNF418, PLXND1, LSM14B, ST8SIA1, NXN, SNCB, RGS19, HECTD4, CRH, IRAG1, ZNF491, TSLIG3A, LOXL3, AGAP3, NUDT7, TEKT3, ZFYVE19, UBE2E1, TSSK3, NRIP2, DPYD, MEPCE, VAMP8, PRR14L, CLDN11, CFAP97D1, PHC2, IL17C, ADH1A, GPC2, CCDC121, HYKK, IP6K3, ZNF594, RFK, DPM3, ACOD1, ERCC1, NDUFB2, INSYN2A, TSPAN12, MATCAP1, EMC6, MEGF10, BOLA2B, ABCD2, CGNL1, ATP11B, ST6GALNAC3, CFAP119, BACH2, ZFPM2, MAPK8IP1, WSCD1, VCAM1, ZNF276, TATDN2, TINF2, TRIT1, CRYBG3, ABCC10, DRAXIN, SPINK4, C3orf80, ATP11A, HR, FGFR1OP2, CSNK1G1, C12orf60, SREK1IP1, AGGF1, GSTP1, PGP, MAT2A, STEAP2, RHCG, SNTG1, RAB28, HACL2, TSC22D4, GCSAM, PXDN, MAGEE1, ITPKA, RAP1A, ALDH9A1, ARPP19, SNTB1, SURF1, ZNF670, USP51, PLA2G3, C15orf62, THAP8, TARS3, RPS23, TNF, PTAR1, CSPP1, HS3ST5, FMNL3, MAP2K2, IGFN1, CCDC122, CYTH4, NOS1, CXADR, GNA11, CCNJ, NTN3, CCDC32, NCOA2, FAAP20, DOK4, MRM3, LRTOMT, ELOVL1, MUC12, ATF5, PHKG2, SUDS3, ACIN1, LRP6, CHST6, LGR4, PALLD, GABRA5, TTC7A, REV1, NBAS, LIPK, MMP7, CHRDL2, MLANA, P2RY1, NDP, PANK1, ABCD1, SWI5, GDA, COMMD3, KDM7A, NRDE2, XKRX, MTMR14, COG3, ATXN7L3, ANAPC13, DYNLL2, HPS5, COL26A1, CYB5A, PEX13, DGLUCY, TAF12, BLVRA, RADX, BBS10, GPATCH3, GMNC, SULT1A1, GGACT, S1PR5, FRRS1, ARL10, DNAJC24, DMRTA1, CYB5R5, CCS, SNX11, KPTN, RHOB, IL17RA, TRMT13, SYNGAP1, PPP3CB, PTPDC1, CRKL, RABEP1, CLGN, TMEM51, ARRDC4, IL11RA, FBXO21, ZNF576, FAM135A, TBXAS1, ZNF185, EIF2AK1, ZNF146, TDRD7, BRINP3, AFF4, MRPL55, HDX, ATP6V0D2, FAT4, TIPE3, ATG10, H1-0, CDK13, FNIP1, ZSCAN20, ZNF606, KGD4, STAT6, SLC24A1, PDE4DIP, ARFGAP1, GIT1, NIM1K, PCGF1, UBR7, ITFG2, FGL2, OSGEP, XPC, CASC3, ZNF808, CPSF1, LONRF2, ANTKMT, TGFBR3, ABCC6, PLB1, CYP3A5, STAM2, ZNF114, GPALPP1, TASP1, SEC16A, CDHR3, NR2F6, COMTD1, SMUG1, TRAFD1, ABCC11, ASPNAT, LMAN1, FANCE, CACNG7, CARD19, EFS, CAVIN1, GOLGA8N, FNDC11, DUS1L, TRMT61A, ZNF596, POU2F1, MKRN2, COL24A1, KRABD2, FNDC5, S1PR3, WASF3, TSR3, PRICKLE2, GBF1, SEPTIN7, ASPA, TTC12, TRAPPC12, FAM50B, MT-ATP8, PAK3, FOXO1, FKBP11, DIPK1B, PPP1R21, EXOC3, TCEAL7, ZNF584, CDNF, OASL, AHNAK2, GRK2, MSC, ICA1L, PIP5K1B, YTHDC2, SMIM19, CRLF3, MAPKAPK2, CMPK2, COL19A1, FZD9, CYP20A1, MIB1, KRIT1, SLC16A7, STRADB, GNRH1, SNN, MRPL57, ARMCX2, PYGB, CASP1, CRHBP, RPL35A, PLXDC1, IGFALS, MASP2, TTN, KCND1, KLF16, ACOT9, GRAP2, SLAIN2, MAGED1, MSRB2, SLC17A9, CHL1, TRMT11, TMEM176A, FBXO4, SLK, RHOC, MMP10, MMP8, ADGRL3, PPP3R1, SH2D2A, CFAP58, ZKSCAN4, TFRC, ZNF461, ZNF763, CYTL1, VSTM5, FRK, TBC1D16, RHOT2, RALGAPA1, WDR59, CHRNA9, ABHD3, PEX11G, ZNF595, EPPK1, NR2C1, MAOA, NBPF12, TBX21, TRPM8, SEMA6A, EGR4, BCAS1, IFFO2, COX7C, TSC1, B3GALT1, DCC, PRSS21, ZNF135, TJAP1, WHAMM, CPA4, PEX12, TPRN, DYNC1H1, PGM3, ZNF624, UBXN7, RPL31, KCNH2, ZNF792, PF4, RPL37, ASTE1, RAD52, TNIP2, MKLN1, SERPINA12, IGF1R, RAB3IL1, ACADSB, KRABD4, C4B, ZNF680, VPS4A, SGSM3, FNIP2, ZNF107, ZNF629, CYP3A7, CIART, KLHL26, RSPO2, SRPK2, WASHC2C, CARD11, KRT79, RAB3GAP2, CDH2, TPST1, VPS35L, PSD, NCBP2, UQCRHL, RALGPS2, THEMIS2, ITPR2, PIGA, ADAP2, CHST1, ANKRD12, NETO1, DTNBP1, RSPH4A, PTGES2, LNPEP, AAAS, ZNF587, PPA2, PCDHB15, SHISA7, HIPK1, GPBP1, WNK1, RELN, USP19, PABIR1, RAI2, MID2, PPP4R4, LPCAT4, KCNJ14, ABI3BP, ATP6V1G2, RALGAPB, P2RY8, ADAMTS3, RAD9A, UBE4A, SALL2, AQP3, MTX2, SPATA2, NDUFS4, IFT172, TIGD1, PPARG, FMO2, CXXC4, RAD23A, ZSCAN2, TIMM29, EFNA4, KLHL4, SPTAN1, UCN2, GNAL, HECTD2, CHDH, FREM2, CLDN4, TOR2A, MXRA5, DBP, LCMT2, UBXN11, FOXJ2, CAP2, ATF7IP, VENTX, RIMS1, SERP1, RAVER2, EGF, TMEM143, KIF21A, HOXB4, BAALC, NUDT16L1, RAB11FIP1, KCTD18, NTSR1, DSE, EIF3F, CNOT3, KREMEN2, TOP3A, CLDN5, SLC40A1, DTX2, DDX59, SCO2, ZNF235, GBA2, USP34, QRICH2, ELAC1, THAP1, TOPORS, CCL26, DGKD, VWA1, ZNF706, ZNF708, C1QTNF7, CCDC110, DNAJC19, RNF4, SYT2, GNPAT, ARHGAP27, GOLGA8R, MT-ATP6, SCN4B, C2orf81, HAO1, DCTN2, VTI1A, ADAT1, YKT6, SLC15A5, ETFBKMT, FSTL3, TRPM3, SMCR8, RPRD1B, DNAJB2, IFTAP, HP1BP3, CSMD2, AKR1C3, SYNE3, AHNAK, IPO8, ZNF786, MECOM, RHOF, CCDC178, C5orf63, ASXL3, TRIM25, OR8D1, SLC7A2, IL10, FTSJ1, FASLG, MFHAS1, ZNF438, UNC13C, AGO4, OARD1, KLHL23, PCSK7, MANEA, COX5B, BOD1L1, PIK3CA, AQP7, SMN1, TBC1D32, CFD, LPP, ALG10B, FBXO15, TBC1D10B, AVPI1, AMZ1, KLHL9, ZBTB3, PRDM15, OXA1L, ZNF701, DNTTIP1, UBE2D2, RBM39, SOSTDC1, TMEM176B, BCL7B, TAC3, PIGQ, HSPA12A, DNER, OR51E2, SELENOS, HOGA1, MAP3K2, TAOK1, MRI1, DPY30, ZNF91, CACNG4, MRPL50, COG8, ANO8, EYA4, PCBP4, TREH, GJA3, SAXO2, UBXN8, ADGRE2, NUDT12, ZNF395, MZT2A, PHOSPHO1, POGZ, APOL1, TUBA1A, KCND2, EEF1A1, VPS13A, GALNT4, IFNA1, ZNF253, ZNF682, DOCK9, GGA3, CHRNB1, PRDM8, ENKD1, CHD7, SPACA9, ROM1, GLB1L, KDM4D, ZNF75A, MTG2, RBM5, CNOT8, ECPAS, GNA13, OSBPL6, ZNF821, DENND2D, TRPC5, CXXC5, PLEC, MTF1, DBR1, SLC25A21, GDF5, PEX10, MORC2, STX5, RHOD, GORAB, VSTM2L, MMP12, LRRC25, ELOB, KRI1, ZNF345, TTC29, AMOTL1, SCN2B, HSD17B11, DUSP7, ARID3B, ARMC8, PIK3CG, VAMP1, BMI1, AKT1S1, TSPOAP1, DST, DLST, NUTM2D, GABPB2, CELF2, IFITM1, SLC16A14, DRG2, KCTD20, ST8SIA5, TECTA, GSX2, SLC22A3, DGKG, URM1, GPX4, INAFM1, FZD5, FMO3, COQ9, ZNF229, ZNF474, WDFY1, PPP1R10, ATP2A3, KATNAL2, IRF1, CEP43, TMEM221, CRYZL1, ANGPT1, PCDHB12, BRWD1, MAPK15, LRCH4, XKR9, KBTBD8, LRRN1, XRCC4, TMEM216, NTF3, MPG, MAB21L2, MYEF2, MIPOL1, LAT2, EYS, RFTN1, CIPC, NECAB3, MORC3, ZBTB21, RPL7, RASSF4, ROBO4, COL18A1, PPARA, DIAPH2, RRP12, PGAP1, ZNF169, LCE2B, NAGPA, EMP1, LATS1, C1orf56, CACNA2D4, BGN, TENM4, CCNA1, ZNF572, KIF21B, SIRT3, TRMT2A, ODAPH, GSTT2B, GFUS, NBEAL1, FOXD2, LTB4R, SOBP, CMTR2, PDXP, GPR78, DPM1, DMAC2L, ADH1C, ZNF365, KIAA0825, ENTR1, NOL6, MED18, C9orf72, PTGDR2, ZNF66, PSENEN, COP1, ZNF510, SDCCAG8, GALT, ENOX1, NUDT10, PCDHB5, NFKBID, MAST1, TSEN2, CD4, CCDC136, DRC4, ELL, GPATCH8, TRPV1, CUTC, OVCH1, MROH9, LAMTOR5, DDX5, RAB11FIP2, NGLY1, ESR2, BTN3A3, CUBN, TRAF4, DNALI1, ZXDC, ACSS3, TRIM36, MYLK, MICALL1, EML6, ARIH2, STARD3NL, BDP1, THBS4, ZNF525, FRAT2, CD109, MUSK, CERS1, BEAN1, IL31RA, ANXA7, ZNF92, KCNAB3, KMT2E, ME2, TMEM141, CDC14B, EDF1, DGCR2, RBBP9, COLEC11, ACOT12, PEAK1, CFAP45, BAZ2A, DIPK1A, STAG3, MBD1, DNAJC30, SCRN3, SAYSD1, SCARF1, CRTC2, PPP4R2, ZNF426, IL33R, PNISR, ACP7, SLC26A8, THAP4, SNORC, MIMS1, NPM2, ANKRD39, FAM222B, OLFM1, ASAP1, FBXW9, DIS3, NDUFV3, AP5S1, GOLGA2, PTPN3, ARMCX5, ZNF749, GGA2, TC2N, FAM149A, PIBF1, PIGC, KCNC1, GAS2, AGTR1, ZFP36, COL22A1, HES7, SEL1L3, NOP53, NHLRC2, ZC4H2, CAMK2A, FAM228B, REX1BD, USP35, PLEKHG1, R3HCC1L, ROPN1L, ROR1, CYRIA, ZNF592, PCDH12, C19orf25, MED23, CEP120, ATPAF2, AKR7A2, DGKZ, LPAR1, AGO2, KLF3, ZNF829, ARL5B, TPBGL, PLAGL1, TDO2, PRPF40B, LRRC14, ING1, TMX4, DCAF17, EHD3, INMT, TCF25, SMARCD3, SS18L1, SLC35F1, COL7A1, CTNND1, FAM171B, FERMT3, BMP6, MAN1C1, TM6SF1, ZNF217, C10orf88, RIC8A, SLIT2, ZNF784, ADGRF3, COL4A6, ZNF433, CCDC66, POLR3E, STK10, EPB41L2, POLR3D, WASHC1, RNF125, SELENOO, SYNE1, UCKL1, ALDH1A3, EOLA2, LRTM3, PTPRG, CEP126, TMEM94, TMEM154, ERCC3, POLR3H, ABHD17B, PAK2, RAF1, RGS5, PDXDC1, AEBP2, SLC15A2, STOX2, PHF24, RPL10, MSR1, SLC35D4, DET1, CHD2, GALNT9, IL1RAPL1, SRSF11, ZNF334, TYRP1, ANO7, ARHGAP20, LYPLAL1, MALSU1, ZNF611, ZNF500, ZNRD2, LATS2, C5orf47, LMTK2, ANXA11, KLHL17, GOLT1B, EFNA5, HIF1A, ARFIP2, RWDD4, ENPP6, RFLNB, SLITRK5, RTL8A, SNU13, SMIM1, DHX34, CNTN4, SP100, NR3C2, SLC60A2, ACTMAP, ATP1A1, TIE1, DUSP18, PLAAT4, USP31, TMX1, GTPBP3, EXOSC4, PENK, DACH2, RAB15, CFAP54, DENND1B, IL6R, DALRD3, PAN2, CCDC22, TTC21A, C19orf81, PRDM6, CUTA, TMEM14A, PSD4, ESD, PTPRE, CLIC2, ARHGAP10, PRRC2B, COMMD5, RPE65, TRAF7, TMEFF2, RHOG, SLC2A14, SUZ12, OSER1, CD82, SMIM7, OSBPL11, HIVEP3, GPC4, SH2D3A, PEX26, ASB2, MED19, REST, LRRC41, EIF2D, RSRP1, MPPED2, E2F6, FKBP1C, PYM1, SLC35E4, DIPK2A, IL15, RPS10, RALBP1, AKT3, P2RX6, ATAT1, ANKS1B, PLAA, SERPIND1, EIF2A, SCAF1, C4A, ZNF414, ATP8B4, NEK10, SLC29A4, TMC3, TONSL, LTB4R2, C1orf115, NDUFA5, INPPL1, ROS1, NDUFAF4, ATP2B1, TMEM92, FAM13C, CARD16, GTPBP8, SORL1, PLIN4, SNCA, RPS8, NOCT, ZNF143, CNBP, WDR74, RPS3A, VNN1, RASD1, FIZ1, G0S2, ARID3A, SCN7A, INAVA, ABCC5, NOVA1, ACP5, PRKRA, DDHD1, BRWD3, PRAG1, DENND11, KEAP1, INF2, DPY19L2, COL4A1, CST1, ENOSF1, SIM2, NCOA4, POLR1C, PCDHB13, ANKRD54, ABHD14B, HELZ, CLMB, CAPZB, SPSB2, LIPC, AP4S1, SPRED1, FZR1, COPE, MED9, SLCO2B1, KLC2, DNAJC21, KMT2C, PKIB, IL36B, VPS13B, PHF11, RGS20, KBTBD4, ZFP1, TMEM200C, CDC14A, LYPLA1, FBXO3, ERAP1, RMC1, MTRES1, B4GALT6, CBLN2, BMP5, GNL3L, DCLK3, CCDC126, AQP11, LRFN5, PELO, PBX2, MARS2, OMA1, SDHAF2, CHIC1, SERP2, TAP2, CXCL11, FER1L6, RIPOR1, PRAF2, IL34, SZT2, AGAP1, CCDC102B, TNIP3, GPR84, IQGAP2, SOX17, ATG7, HSPB1, HOXB9, SOCS7, BEND5, WNT2, ETV3, SEC31A, C11orf87, ZFYVE16, VPS26C, HIVEP1, ACADS, ZNF469, LUC7L2, HMGCLL1, BCORL1, RGS7, YTHDF2, RASGRP3, LMTK3, DRC5, DPH3, ACP1, TULP4, IGSF23, HSD17B4, DYNLT2, KLF15, PTRH2, AFG3L2, ZNF623, ZNF771, PSG7, MTFR1, FNBP1, SYNJ1, FAM114A2, METTL3, ARL16, RPL3, USP18, PCGF5, FLAD1, LTK, EPS8L1, GDAP2, ATPSCKMT, MDH1B, PPARGC1B, VPS51, CFAP57, ACOXL, ATRX, GAK, BLCAP, AXIN1, ZNF43, HOXB3, HCRTR1, LILRB3, PROB1, RBM20, SH3BP5L, COPS7B, ZFYVE26, RNF180, CTTNBP2, PKIG, CACNG8, GPR65, DLG5, C4orf36, SOX30, HOMER1, PDIK1L, MMP3, ATP8A1, SOWAHD, BRME1, LCE2C, CCNO, PPP1R26, FAM204A, LPAR6, METRN, SH3TC1, PLEKHG4B, INO80C, BCL2A1, CISD1, ALG3, CABYR, CDHR2, C2CD2, CYP1B1, APRT, KMT2D, CDKL2, PIK3R5, MTO1, ASB8, RAP1GAP, MGST1, IQCB1, CD69, TMSB4X, B3GNT8, GBP3, CCL3L3, MAPK14, ZCCHC14, BLNK, CDK9, POLR2H, ZNF646, ETNK1, CHMP2A, DSG2, ASPHD1, EPB41L3, CFAP410, SLC16A1, TMEM121B, SKI, ADPRS, SLC25A35, LHCGR, RNF166, AFAP1L1, SYAP1, KIF17, SGK3, DRP2, TNFSF8, LMNTD1, EFCAB14, PXMP4, PIK3C2A, NOTCH2, ARHGEF26, TMCC3, KPNA6, DNAH8, KCNN3, SPTBN1, FSTL4, KRT23, OAS3, FBXO27, HELZ2, TMEM218, GABRB1, KCNMB3, ZFP91, TYK2, CDYL2, TLR6, PPA1, SNX1, FCGR1A, ZNF121, GMFB, GFOD2, APOL2, ANAPC2, SMOC1, RPS11, TRMT10B, DGKE, ANKEF1, BEND3, MIPEP, GMFG, CD38, TRAM1L1, RIPK1, SNAP23, PPTC7, NOX4, PROSER3, SHISA2, MED26, CTDP1, LAMTOR4, ESAM, ZNF785, FAF2, KRT8, JAKMIP3, RAB8B, BAIAP2, B3GALNT1, EBAG9, COL4A2, UBE2D1, FGF17, KIAA1143, ACOX1, ARHGAP1, PARP4, SRRM2, PRPSAP1, LRRC10B, TM4SF4, GALNT16, CDK5RAP1, BABAM2, GRHPR, TMEM171, MYBBP1A, PNPLA4, NRP1, FCHSD2, CILP2, RBBP8, UBE3D, ARMCX6, PRKCI, ZNF879, NFS1, SSBP4, DENND1A, TEF, GNPDA1, ANKRD36, PI3, FAR2, ELOVL4, LDB3, PSMC1, PDE1A, INTS11, CZIB, BET1L, ZNF836, SHISA3, KCND3, TRPA1, EPHA3, LRRC42, ENTPD6, REPS2, CAMSAP2, ZNF513, GJB2, SLCO5A1, TTLL6, EXPH5, TMEM250, SLC27A5, STARD7, POMGNT2, SKIL, USP45, MAPKBP1, MRPS5, PICK1, ESRRG, PRSS22, RERE, GATAD2B, KCNF1, INTS1, ZNF506, AP2A2, EID3, ERMP1, HPCAL1, PHLDB1, SEMA4C, PTS, CFDP1, TRIM66, KDM5C, GTF2F2, CNTN3, SPIN2A, IL4I1, TMEM170A, AKR1B15, RNFT1, ORAI1, CCDC90B, SLC6A15, AGL, MYH9, KAT2A, WDR6, TCEA1, DIMT1, BRAT1, SENP3, ALKBH2, SUPT5H, DTNB, ASB13, IL36RN, NUDT17, CYTH1, YWHAG, LYST, PTGER4, ATG101, AMIGO2, SERPINB4, PIAS1, CLEC11A, CHCHD10, ZNF823, RNF25, SOCS4, BMP7, GMPPA, RPRD2, WDR17, ST3GAL2, TMC1, GPRC5B, DYNLT4, NYNRIN, TXNDC12, CFI, CHST14, ZNF626, SCN1B, KPRP, CST2, ANXA9, MMP23B, MRGBP, CLDND1, SEMA6C, PUM1, BRF1, CDCA7L, USF1, BMAL1, FBXL13, ZBED11, RPLP0, ZNF267, ANKRD49, IMPG2, CCDC184, GPR88, BMPR2, CRISPLD1, LAP3, ATF6B, TPCN2, SDE2, STARD5, MMP13, CARD10, FDX1, STYX, CFTR, BID, FBXL15, PRLR, TRMO, ADAM11, PCBP3, RPS29, CAPS2, SLC16A5, VPS33A, KLHDC10, TRAF1, ZNF613, AFF1, DTWD1, MEGF9, DYNLT2B, ZNF16, AK5, AFTPH, SS18L2, PLPP6, ADI1, C3orf18, EEA1, NKD2, CORO7, ATM, ZNF148, TNP1, RECQL5, ERICH3, FGF10, RWDD3, TRIM52, DCTN5, SDR39U1, CIZ1, PNLIPRP3, AQP1, PDZD8, F2RL1, EPN2, TRIM68, ZNF460, GUSB, XRRA1, TSEN54, SCN3A, CRACD, BLZF1, LIMD1, MILR1, IGBP1, IKZF4, FBLN7, USE1, OGFOD1, GNG7, HAVCR2, MYOF, HFM1, WFIKKN1, CEP19, DIDO1, PPBP, GLDC, ABCB10, HOXA2, PLCB1, SSU72, STXBP6, PER3, ZNF713, KLLN, PAEP, DPM2, FBXL18, CCNT1, FRMPD4, ZNF431, ASPHD2, SBK1, AKAP11, C15orf40, AP2M1, RAD51C, TMEM151B, ADRM1, MMUT, SLC25A33, TAC1, ADCY5, ADAR, GPR183, SPATA9, LIMCH1, STK38L, AGO3, FAHD2B, CHST10, LRRC37A, PRSS35, DUSP14, IFNE, NBDY, MACIR, MAD2L1BP, SIMC1, RASL10A, ARFRP1, UNC5C, HOXA3, SIRT7, PCDHGA5, CST4, VPS13C, SNX12, EFHC2, NAA40, TCEANC, ALK, AKR1C2, SERPINB1, VXN, SMTNL2, CFAP298, HOXB5, TDG, RPS6KB1, TNFRSF9, BBX, PNKP, BEND6, CLCN4, OXTR, ZNF738, MCCC1, FOXG1, KLHL15, SLAMF8, GMDS, SHROOM4, KBTBD3, ESCO1, PCDHA4, DCLK1, QDPR, PTGR1, KCNK2, COX7A2L, SCN11A, OPHN1, CABLES2, YES1, RTL10, ZNF585A, TPM1, PRPF39, LY6G5C, FPGT, BLTP1, AKR1C1, MYBPH, TXNRD3, MCTP2, ITGAX, USP10, INVS, FKBP15, S100A13, ERBB3, SYNGR3, ZNF436, DMXL2, LCNL1, IRF3, ALDH6A1, SYP, NSUN6, POLRMT, C9orf85, KLF10, CASS4, DACH1, NFXL1, CYFIP1, NUMA1

Column: 43587_2024_756_MOESM4_ESM.xlsx-Ion-Rad-Gene_human
Genes (634): KRABD1, S100A3, SMIM8, ANKRD6, KCNMB4, CCSAP, METTL4, CARMIL2, CASP10, ARHGEF7, CCZ1B, KRT38, KRT33B, H1-10, SAMD14, KDM6A, ESRP2, SPRTN, DDX28, ZNF774, GPAA1, TNFRSF25, GEMIN6, ZMAT5, C3AR1, AZIN2, HLA-DPA1, GABRE, ULK4, ZFHX3, PSME1, EED, FBF1, IRX5, NSG2, MAP3K6, YY2, AP3M2, GZF1, SLC35A1, ERI3, VPS37C, RPUSD2, RPS3, SLC18B1, BFAR, RDH5, CERT1, NPRL3, MRPL46, ZNF69, MRC1, TOP6BL, RRP8, ACAP2, DENND4A, FRG1, TMEM201, KDM4C, ZKSCAN3, MANBAL, EFCAB6, TOMM40L, ASPDH, FGF13, CXCL14, GEMIN2, PSMD5, BANK1, OGFOD3, TGS1, COMMD10, MPLKIP, ATXN1, TOM1L2, SULT4A1, PREX2, ZNF487, ACVR1B, THYN1, TXLNB, ZFX, LTA4H, UBE3B, FNDC10, ZBTB39, KIFAP3, ERCC4, TGFA, NDUFA13, LRIG1, RTN4RL1, PRMT3, LRRC15, CFAP418, CFAP65, LCA5L, EEF2KMT, FPGT-TNNI3K, PPP2R5C, GPR39, GTPBP10, DPP8, SLC28A3, TBC1D10C, SMDT1, MLF1, LCE4A, ARMH1, MYL3, CD2AP, TASOR, LGI4, ANKRD29, CYP11A1, LSM11, RNF24, TM6SF2, CAPN9, FHIP1B, MYZAP, CATSPER1, H2BC18, PDIA2, SAC3D1, CNTNAP2, PRKCZ, MAPK8IP3, CFHR3, TMEM205, HENMT1, PTPRH, ALKBH3, NSUN5, SCO1, CMKLR2, HRK, SLC16A8, MAP4, CNGA3, H4C16, SMAD2, SYF2, DYNLT5, WFDC3, ECHDC1, GPR146, RNF135, NPIPA5, CAPN12, BRD4, HEATR5B, SERPINB10, SPAG4, PTH1R, NFASC, TRPV3, HGF, KLRD1, SNX4, TMEM254, PRELID3A, PABPC4, NVL, IRF2, HDAC10, GCNT3, FAM53A, PPP2R2C, PLXNA4, PPFIA4, EEF1D, PCDHB4, THEM6, NUFIP1, C10orf105, RILPL2, DRAM2, SST, DNAI3, RPS16, ALKBH1, SACK1H, STK38, NIFK, CEP95, ZNF275, NIPAL4, H3C6, RSPH9, PPP1R37, PDCL, SLC6A6, CCDC69, RUBCNL, HTR2A, IL2RB, COA7, ZBTB48, SFRP2, CHCHD7, CHSY3, SCN4A, MADD, CARM1, ZBTB38, PCOLCE2, MAPK3, UPB1, LAMP2, EMG1, SLC16A2, HOXD10, RBM4B, ZSCAN18, FBH1, CD7, LRRC3, TMEM106A, CCDC24, SNRNP48, TRH, NAT14, CIDEC, ZNF846, STRIP1, LRRC36, TRAF6, GALNT14, CES3, PIGB, ANGPTL6, PTPN18, CCDC158, LEP, CACTIN, LYSMD3, CHD5, SUSD1, PCBP1, NUDCD2, CLEC16A, EFNA3, KIAA2012, SMAD5, RAD9B, PARP2, RANBP9, PHF20, MED10, RAB11B, ACADM, AIMP2, METTL22, C22orf15, BBIP1, FXYD1, GRIN1, SNX3, CBR4, BAD, SYT16, KRCC1, LRRC38, CSF2RB, RWDD2B, CD40, CNDP2, MED4, RAB34, SCN1A, ZNF142, ZNF385B, BMP3, SLAMF7, HSPA6, CMTM1, LSM1, MICU2, TRIAP1, NME5, LTF, MAGEL2, NDUFAF6, TFAM, GARIN1A, FAM53B, LHFPL2, ZNF850, CDC26, PRSS53, ZIK1, ZNF71, MCPH1, R3HDM2, SRP19, GUCA1A, S100A6, ATG4C, NR4A2, TMEM258, CDC42BPG, CPO, BNIP1, LMF2, RENBP, MOBP, CHI3L1, ANKS1A, GNPDA2, AIG1, SAXO4, RAPGEF6, ACTN1, H2AC7, JAG2, ARMC7, UPRT, ZCCHC10, UBA3, WDR31, PPP1R3D, ZNF488, KRT10, UBAC1, PPP1R14C, UGDH, ANG, LEPR, ZNF672, RYR1, SIN3B, AP3S1, ZNF35, SPSB3, SLC35E3, DRC11, SHLD1, HPX, ADAM8, DUSP23, GIMAP8, STK35, SLC25A26, ANAPC10, CD2BP2, DIP2A, DDX42, LRRC43, IQCK, SERHL2, COL4A3, MRM1, ADGRB1, ST6GALNAC5, AJAP1, CCNY, RPL15, TNNC2, TRMT1L, BPI, ESYT3, NTN5, CP, CC2D1B, TMA16, C16orf95, PDIA3, FAABTP, DDX3Y, PLCH1, SCNN1G, CD72, ACTR8, GIGYF1, WNT10B, RCAN3, ZNF124, WNT11, TMEM200A, TIAL1, MGST3, PDHB, SMIM12, GTF2IRD1, EHBP1L1, PTPN23, LYRM2, HOXA9, AKAP17A, MTSS1, RAB9A, NANS, SCCPDH, SNAPC4, ERCC8, MAP1LC3C, TMEM255B, NAAA, TSC2, DCTN4, F7, EPGN, RELL2, VGLL4, TXNRD2, NDRG4, ZNF554, SH3BGR, FUZ, DNAAF9, RBPJ, PDE4C, ART3, TMEM59L, TRIP11, GYPE, SCNN1A, CASZ1, PHACTR2, PLD5, SNTB2, OTOF, TATDN3, CALHM3, CHMP1B, C1QTNF12, PRR36, ZNF354B, TPT1, ALDH3A2, PLEKHJ1, LNP1, MYO1E, SLC27A2, RPS5, MPP2, COMP, TUBGCP6, MTHFD1L, APLN, CBFA2T2, KIN, RPS26, NUDT14, LAG3, MAGEH1, NEURL1, ABCB7, FGF11, SLC9B1, ZDHHC3, BEX2, SERPINI1, U2AF1L4, TUBD1, FYB1, MAGIX, AXDND1, TRIM7, CDK5RAP3, SEL1L2, ANKZF1, SLC9A6, TMEM91, RNF34, TNRC6B, GPRC5D, PPP2R2B, EML5, KCNA3, BRMS1L, DHRS7B, PCDH8, FAM133B, EIF4EBP3, GFAP, ZFY, SERTAD3, TUBGCP4, PIP5K1A, MED21, PAX3, HAS3, CD34, KLHDC7B, TG, TMED1, DENND2C, SFN, CASP3, AGER, PFN2, DRGX, C5orf22, CAPN7, GABBR1, SEC24B, DYRK1A, ANKRD65, RABGEF1, LRRC8D, APOBEC3D, PPP6C, POLR1A, RNPC3, OFD1, PTPRF, R3HCC1, KLHL27, CHRNA5, ANKMY2, DOK1, CYP2E1, DGAT1, ATG9B, CSPG5, CNST, PIP5KL1, GPR26, CACNB4, NGFR, TEX9, DUOX2, CNP, MMAA, PDK1, ALOX15B, UNK, TBC1D15, PRKRIP1, DNAH10, C2CD3, NIBAN3, IAH1, SLPI, GTF3C5, PRSS27, TXNL1, RETREG1, INO80, INHA, ZBTB25, STEEP1, SP110, C2orf69, KRT86, LMTK1, HSPB3, QNG1, PELI3, PEF1, COX16, SLC35A4, STK3, AEN, ZEB2, GNAS, TTC9C, TNK2, ENPP4, C9orf152, UCN, PLAC8, PROC, LRRC45, EBI3, PPM1B, TMEM52B, VEZT, PNMA3, WNT3, GRID1, KRTAP1-1, ISLR2, PPIP5K1, EFCAB13, CNOT6, IFNLR1, HDAC8, EIF1AX, SPINK1, MRPS26, CDON, HINT2, TLE2, MRPS24, TRAPPC3L, MED13, RPL18, BPTF, CLEC1A, ARHGEF19, PPP1R3G, IL7, MRNIP, TYW3, SDHAF3, TTI2, TIMM13, CA13, NPNT, IRX2, PHF7, LRP2, MMRN2, DHRS13, HSPB2, SDAD1, PIK3R6, SASS6, KRTAP4-8, SRD5A2, RETREG2, ENPP5, B4GALNT3, PCCB, PGAP2, TMEM74B, HEXIM1, CCIN, CARD6, DHRSX, PSMA2, MAP3K12, MADCAM1, EIF6, GOSR1, JCHAIN, SHISAL2A, ZNF558, WDR90, TRPC1, WTAP

Column: 43587_2024_756_MOESM4_ESM.xlsx-SA_Core-Gene_human
Genes (55): GDNF, PLXNA3, EFNB3, GBE1, UFM1, CREBBP, ARID2, CHMP5, NOL3, ICE1, SCOC, PDLIM4, B4GALT7, NFIA, ADPGK, MT-CYB, KLC1, ZC3H4, TSPAN13, USP6NL, SUSD6, STAG1, SPIN4, KCTD3, SLC16A3, PATZ1, TOLLIP, SPATA6, POFUT2, TMEM87B, SMO, CNTLN, ZBTB7A, TRDMT1, C2CD5, GSTM4, DYNLT3, PLK3, DDA1, ACADVL, ASCC1, DGKA, RAI14, SLC10A3, PCIF1, ATOSB, P4HA2, MEIS1, BCL2L2, RHNO1, PDS5B, CCND1, TAF13, ZNHIT1, ARHGAP35
